Paper: PMC2990725
Gene lists read by software from the paper's tables and supplementary files (Rummagene). Names were converted to human gene symbols, whatever the organism studied; row order is not kept.

Column: 1755-8794-3-50.nxml--Gene
Caption: the top 10th percentile of the results returned by Genotator, and in total 74% (48**6**)  Top 10 Alzheimer Disease Genes ranked on Genotator scoreAPOEPSEN1ACEPRNPBCHEAPOC1IL1BIL1AMTHFRBDNF
Genes (10): ACE, APOC1, APOE, BCHE, BDNF, IL1A, IL1B, MTHFR, PRNP, PSEN1
